Source: Rummagene, which extracts columns of genes from supplementary tables. Genes are given as human symbols even where the study used another organism, and not in the table's order.

Genes (21): LRP1B, ATRX, ZEB1, BLM, PPM1D, ATM, SDHA, RYR1, IDH1, FANCA, TP53, CYP1B1, HSP90AB1, DDR2, ATXN2, PIK3CG, WFS1, TGM2, WRN, KMT2A, PIK3CA
Column: 12967_2024_5700_MOESM2_ESM.xlsx-Supplementary_Table_3A-Unnamed_4

Genes (30): ABCG2, LRP1B, ATM, DDR2, RYR1, KMT2A, BRAF, IDH1, TOP2A, ATRX, FANCD2, WFS1, PIK3CG, CBR1, MAPT, USH2A, CYP1B1, FANCA, ABCB1, PIK3CA, ZEB1, BLM, TGM2, WRN, TP53, PPM1D, NOS1, NR1H4, SDHA, BAZ2B
Column: 12967_2024_5700_MOESM2_ESM.xlsx-Supplementary_Table_3B-Unnamed_4

Genes (93): DNMT3A, ROS1, COL9A1, ITGA7, MAP3K1, COL1A1, FOXO3, FAT3, USP6, HHIP, ERBB4, GSTT2B, LAMA2, TCF7L2, HSP90AB1, COL2A1, MYCN, VEGFC, ATRX, CDC27, ANAPC5, PPP1CC, FLNA, ANAPC1, CDKN1A, RASGRP4, FRAT2, PLCG1, NTHL1, BCLAF1, KMT2C, U2AF1, FLT4, SETD2, CIC, INSR, CCNB1IP1, LRP5, NF2, AFF1, PRKAR1A, PLD2, BCR, DLG2, ADCY4, FBXW11, TNFAIP3, VWF, PIK3CA, FANCD2, RB1, NOTCH3, SPOP, MSI2, NF1, EPHA3, NCOR2, PLCB3, SHC2, OSMR, FGFR4, ZNF479, IDH1, GSTT2, TP53, NOTCH1, SIRPA, RFC1, CRNKL1, SUFU, NCOR1, AR, NUTM2B, GNAS, SDHA, GLI3, PTCH2, KTN1, DLG4, IFNA4, PCM1, LLGL2, TTK, PABPC1, E2F4, NOTCH2, CEP89, ZNF384, CTBP2, PDE4DIP, FGF3, ZFHX3, XIAP
Column: 12967_2024_5700_MOESM2_ESM.xlsx-Supplementary_Table_3D-Unnamed_1

Genes (9): MSANTD2, DDX25, FOXRED1, SIRAL1, CDON, FEZ1, RPUSD4, PUS3, EI24
Column: 12967_2024_5700_MOESM2_ESM.xlsx-Supplementary_Table_3E-Supplementary_Table_3E_Correlation_coefficient_of_genes_located_in_11q24_2_locus_with_doxorubicin_and_CNV_score_of_11q24_2

Paper: PMC11445991
